Paper: PMC12903090
Gene lists read by software from the paper's tables and supplementary files (Rummagene). Names were converted to human gene symbols, whatever the organism studied; row order is not kept.

Column: mmc1.pdf-2-Protein; mmc3.pdf-8-Protein
Genes (12): BASP1 CHTF18 CXCL1 FABP3 GFAP IFNG IL18 MAPT NEFL NPTXR PSEN1 SMOC1
